Paper: PMC11370482 (part 9 of 10)
Gene lists read by software from the paper's tables and supplementary files (Rummagene). Names were converted to human gene symbols, whatever the organism studied; row order is not kept.

Column: media-4.xlsx-HepG2-SRBI_HDL-1_imputed-Gene; media-4.xlsx-HepG2-SRBI_HDL-1_imputed-label
Genes (2228): A1CF, A2M, AARS1, AARS2, AATF, ABAT, ABCB1, ABCE1, ABCF1, ABHD10, ABI1, ABT1, ACAA1, ACAA2, ACACA, ACAD9, ACADM, ACADS, ACADSB, ACADVL, ACAP1, ACAT1, ACAT2, ACBD3, ACIN1, ACLY, ACO2, ACOT2, ACOT7, ACOT8, ACOT9, ACOX1, ACP1, ACP2, ACSF2, ACSL1, ACSL3, ACSL4, ACSL5, ACSS1, ACSS3, ACTA1, ACTB, ACTG1, ACTL6A, ACTN1, ACTN4, ACTR1A, ACTR2, ACTR3, ACY1, ADAR, ADD1, ADD3, ADGRG6, ADH5, ADI1, ADNP, ADPGK, ADPRS, ADRM1, ADSL, AFDN, AFG3L2, AFP, AGA, AGMAT, AGRN, AGT, AGXT, AHCY, AHCYL1, AHNAK, AHSA1, AHSG, AIFM1, AIMP1, AIMP2, AIP, AJUBA, AK2, AK3, AK4, AKAP1, AKAP17A, AKAP8, AKAP8L, AKR1A1, AKR1C1, AKR1C2, AKR1C3, AKR7A2, AKT1S1, ALB, ALDH16A1, ALDH18A1, ALDH1A1, ALDH1B1, ALDH2, ALDH3A2, ALDH4A1, ALDH5A1, ALDH6A1, ALDH7A1, ALDOA, ALDOC, ALG2, ALKBH5, ALPL, AMBP, AMPD2, ANGPTL2, ANGPTL4, ANGPTL8, ANKFY1, ANKHD1, ANKRD30B, ANO6, ANP32A, ANP32B, ANPEP, ANXA2, ANXA5, ANXA6, ANXA7, AP1B1, AP1M1, AP2A2, AP2B1, AP2M1, AP2S1, AP3S1, APEH, APEX1, API5, APLP2, APMAP, APOA1, APOA5, APOB, APOE, APOH, APOL2, APOM, APP, ARAF, ARCN1, ARF3, ARF4, ARF5, ARFGAP1, ARFGAP3, ARFIP1, ARG1, ARG2, ARGLU1, ARHGAP17, ARHGAP18, ARHGDIA, ARHGEF19, ARID3A, ARL6IP1, ARL6IP4, ARL8B, ARMC1, ARPC1A, ARPC1B, ARPC2, ARPC3, ARPC4, ARPC5, ARRB1, ARSA, ARSB, ASAH1, ASGR1, ASGR2, ASPH, ASPSCR1, ATAD1, ATAD3A, ATAD3B, ATIC, ATL2, ATP1A1, ATP1B1, ATP1B3, ATP2A2, ATP2B1, ATP5F1A, ATP5F1B, ATP5F1C, ATP5F1D, ATP5F1E, ATP5MF, ATP5MJ, ATP5PB, ATP5PD, ATP5PO, ATP6AP2, ATP6V0A1, ATP6V0D1, ATP6V1A, ATP6V1B2, ATP6V1D, ATP6V1G1, ATRN, ATXN10, ATXN2, ATXN2L, AUH, AURKAIP1, B2M, BAG2, BAG6, BAX, BCAM, BCAP31, BCAS2, BCKDK, BCL2L1, BCLAF1, BKGD, BLMH, BMS1, BNIP3, BOP1, BPHL, BPIFB2, BPNT1, BRD4, BRD9, BRIX1, BSG, BST2, BTN2A1, BUB3, BYSL, BZW1, BZW2, C1QBP, C2, C2orf72, C3, C4A, C4B, C4BPA, C8orf82, CA9, CABP7, CACTIN, CACYBP, CAD, CADM1, CALD1, CALR, CALU, CAMK2D, CAND1, CANX, CAP1, CAPN1, CAPRIN1, CAPZA1, CAPZA2, CAPZB, CARM1, CARS2, CASP3, CAST, CAT, CAVIN2, CBR1, CBR4, CBX1, CBX3, CCAR1, CCAR2, CCDC47, CCDC51, CCN2, CCT2, CCT3, CCT4, CCT5, CCT6A, CCT7, CCT8, CD151, CD2AP, CD2BP2, CD46, CD55, CD63, CD68, CD7, CD99, CDC37, CDC42, CDC50B, CDC5L, CDC73, CDH2, CDK11B, CDK12, CDK5RAP3, CDO1, CEACAM1, CEBPZ, CELF1, CEMIP2, CENPV, CERS2, CES1, CES3, CES4A, CFI, CFL1, CFL2, CHAMP1, CHCHD3, CHCHD6, CHD4, CHDH, CHERP, CHID1, CHMP2B, CHORDC1, CIAPIN1, CISD1, CKAP4, CKB, CLIC1, CLINT1, CLN3, CLNS1A, CLPB, CLPP, CLPX, CLTA, CLTC, CLU, CLUH, CMC1, CMYA5, CNBP, CNDP2, CNN2, CNN3, CNOT1, CNP, CNPY2, CNPY3, COA4, COA7, COASY, COG3, COLGALT1, COMT, COPA, COPB1, COPB2, COPE, COPG1, COPS2, COPS3, COPS4, COPZ1, COQ9, CORO1B, CORO1C, COX4I1, COX5A, COX5B, COX6A1, COXFA4, CP, CPD, CPNE1, CPOX, CPPED1, CPQ, CPS1, CPSF1, CPSF2, CPSF3, CPSF6, CPSF7, CPT1A, CPT2, CPVL, CRAT, CREG1, CRIM1, CRKL, CRNKL1, CROCC, CRTAP, CRYZ, CS, CSDE1, CSE1L, CSNK2A1, CSNK2A2, CSNK2B, CSTB, CSTF2, CSTF3, CTBP1, CTBS, CTNNA1, CTNNB1, CTNNBL1, CTNND1, CTSA, CTSB, CTSC, CTSD, CTSH, CTTN, CUTA, CWC22, CXADR, CYB5A, CYB5R3, CYC1, CYCS, CYP27A1, DAG1, DAP3, DARS1, DARS2, DAZAP1, DBN1, DBNL, DBT, DCPS, DCTN1, DCTN2, DCTPP1, DCUN1D1, DCXR, DDAH1, DDB1, DDI2, DDOST, DDRGK1, DDT, DDX1, DDX10, DDX17, DDX18, DDX21, DDX23, DDX27, DDX39B, DDX3X, DDX3Y, DDX41, DDX42, DDX46, DDX47, DDX5, DDX50, DDX52, DDX56, DDX6, DECR1, DEK, DHCR7, DHODH, DHRS2, DHRS4, DHX15, DHX30, DHX9, DIABLO, DIRAS2, DKC1, DKK1, DLAT, DLD, DLG1, DLST, DMTN, DNAJA1, DNAJA2, DNAJA3, DNAJB1, DNAJB11, DNAJC10, DNAJC11, DNAJC3, DNAJC7, DNASE2, DNM2, DNTTIP2, DPF2, DPP3, DPP4, DPYSL2, DRG1, DSC1, DSG1, DSG2, DSP, DSTN, DTYMK, DUSP9, DYNC1H1, DYNC1I2, DYNC1LI1, DYNLL1, EARS2, EBAG9, EBNA1BP2, EBP, ECH1, ECHS1, ECI1, ECI2, ECM1, ECSIT, EDC4, EDF1, EEA1, EEF1A1, EEF1B2, EEF1D, EEF1E1, EEF1G, EEF2, EFNA1, EFTUD2, EGFR, EHD1, EHHADH, EI24, EIF1AY, EIF2A, EIF2AK2, EIF2S1, EIF2S2, EIF2S3, EIF3A, EIF3B, EIF3CL, EIF3D, EIF3E, EIF3F, EIF3G, EIF3H, EIF3I, EIF3J, EIF3K, EIF3L, EIF3M, EIF4A1, EIF4A2, EIF4A3, EIF4B, EIF4E, EIF4G1, EIF4G2, EIF4H, EIF5, EIF5A, EIF5B, EIF6, ELAVL1, ELOB, ELOC, EMC1, EMC2, EMC8, EMG1, EMILIN1, EML4, ENDOG, ENO1, ENO2, ENO3, ENPP1, ENPP3, ENTPD2, ENTPD5, ENY2, EPB41, EPB41L2, EPCAM, EPDR1, EPHA2, EPHX1, EPN1, EPPK1, EPRS1, EPS15, EPS15L1, EPS8L2, EPS8L3, ERAL1, ERAP1, ERAP2, ERGIC1, ERH, ERLEC1, ERLIN2, ERMP1, ERO1A, ERP29, ERP44, ESD, ESF1, ESYT1, ETF1, ETFA, ETFB, ETHE1, EWSR1, EXOSC1, EXOSC10, EXOSC2, EXOSC3, EXOSC4, EXOSC5, EXOSC6, EXOSC7, EXOSC8, EXOSC9, EZR, F11R, F2, FABP1, FABP5, FAF2, FAH, FAHD1, FAM114A1, FAM162A, FAM169A, FAM234A, FARP1, FARSA, FARSB, FASN, FASTKD4, FASTKD5, FAT1, FBL, FBLN1, FBXO2, FDFT1, FDPS, FDXR, FEN1, FERMT2, FGA, FGB, FGFR3, FGG, FGL1, FH, FILIP1L, FIP1L1, FKBP10, FKBP11, FKBP1A, FKBP2, FKBP3, FKBP4, FKBP5, FKBP8, FKBP9, FLG2, FLNA, FLNB, FLOT1, FLOT2, FMNL2, FMR1, FN1, FN3K, FOXA2, FOXRED1, FRAS1, FRG1, FRMD4A, FSCN1, FTCD, FTH1, FTL, FTO, FTSJ3, FUBP1, FUBP3, FUCA1, FUCA2, FUS, FXR1, FXYD1, G3BP1, G3BP2, G6PD, GAA, GADD45GIP1, GALK1, GALM, GALNS, GANAB, GAPDH, GAPDHS, GAR1, GART, GBA1, GBE1, GCC2, GCDH, GCFC2, GCN1, GCSH, GDI2, GEMIN2, GEMIN5, GET3, GFER, GFM1, GFPT1, GGA2, GGH, GGT1, GIGYF2, GK, GLA, GLB1, GLDC, GLG1, GLMN, GLMP, GLO1, GLOD4, GLRX5, GLS, GLUD1, GMDS, GMPR2, GMPS, GNA11, GNA13, GNAI2, GNAI3, GNAS, GNB1, GNB2, GNG5, GNL1, GNL3, GNS, GOLGA2, GOLGA3, GOLGA4, GOLGA5, GOLGB1, GOLIM4, GOLPH3, GOPC, GORASP2, GOSR1, GOSR2, GOT1, GOT2, GPATCH8, GPC3, GPC6, GPI, GPRC5C, GPT2, GRHPR, GRN, GRPEL1, GRSF1, GRWD1, GSN, GSPT1, GSR, GSS, GSTK1, GSTO1, GTF2I, GTF3C1, GTF3C5, GTPBP4, GUSB, H1-0, H1-2, H1-4, H2AC11, H2AC21, H2AC4, H2AZ1, H2BC12, H2BC17, H2BC5, H3C1, H4C1, H6PD, HACD3, HADH, HADHA, HADHB, HAGH, HARS1, HAT1, HAX1, HBA1, HBD, HCFC1, HDAC1, HDGF, HDGFL2, HDHD3, HDLBP, HECTD1, HEXA, HEXB, HEXIM1, HGD, HGS, HIBADH, HIBCH, HINT1, HINT2, HK2, HLA-A, HLA-C, HM13, HMGB1, HMGB2, HMGCL, HMGCS1, HNF4A, HNMT, HNRNPA0, HNRNPA1, HNRNPA2B1, HNRNPA3, HNRNPAB, HNRNPC, HNRNPD, HNRNPDL, HNRNPF, HNRNPH1, HNRNPH2, HNRNPH3, HNRNPK, HNRNPL, HNRNPM, HNRNPR, HNRNPU, HNRNPUL1, HNRNPUL2, HOOK3, HP1BP3, HPN, HRAS, HRNR, HSD17B10, HSD17B11, HSD17B12, HSD17B4, HSD17B8, HSDL2, HSP90AA1, HSP90AB1, HSP90B1, HSPA13, HSPA1A, HSPA1L, HSPA4, HSPA5, HSPA8, HSPA9, HSPB1, HSPD1, HSPE1, HSPG2, HSPH1, HTATSF1, HTRA2, HUWE1, HYOU1, IARS1, IARS2, IBA57, ICAM1, IDH1, IDH2, IDH3A, IDH3B, IDH3G, IDI1, IFI44, IFIT3, IGF1R, IGF2BP1, IGF2BP2, IGF2BP3, IGF2R, IGFBP1, IGSF1, IGSF8, IK, IKBIP, IL6ST, ILF2, ILF3, IMMT, IMPDH2, INF2, INSR, IQGAP1, IQGAP2, IRF2BP2, ISOC1, ISOC2, IST1, ITGA1, ITGA2, ITGA6, ITGAV, ITGB1, ITGB5, ITIH2, ITIH3, ITM2B, ITPA, ITSN2, JAG1, JMJD6, JUP, KANK1, KARS1, KATNAL2, KDM1A, KDM3B, KHDRBS1, KHSRP, KIAA1614, KIF14, KIF5B, KLC4, KPLCE, KPNA2, KPNA3, KPNA4, KPNA6, KPNB1, KPRP, KRT1, KRT10, KRT14, KRT16, KRT2, KRT33A, KRT33B, KRT35, KRT36, KRT5, KRT6B, KRT6C, KRT78, KRT8, KRT82, KRT83, KRT85, KRT9, KTN1, KYAT3, LAMA5, LAMB1, LAMB2, LAMC1, LAMP1, LAMP2, LAMTOR1, LANCL1, LAP3, LARP1, LARP7, LARS1, LARS2, LASP1, LDHA, LDHB, LDLR, LEMD2, LETM1, LGALS1, LGALS3, LGALS3BP, LGALS8, LGMN, LIG3, LIMA1, LIMS1, LIN7C, LIPA, LITAF, LLGL2, LMAN1, LMAN2, LMAN2L, LMBR1, LMNA, LMNB1, LMNB2, LMO7, LNPK, LOC102724594, LONP1, LPL, LPP, LRP1, LRPAP1, LRPPRC, LRRC47, LRRC59, LRRC8D, LRRFIP1, LSM12, LSM4, LSR, LSS, LTA4H, LUC7L, LUC7L2, LUC7L3, LYPLA1, LYZ, M6PR, MACF1, MACROD1, MACROH2A1, MACROH2A2, MAD1L1, MAGED2, MAGI1, MAGOH, MAIP1, MAK16, MAN1A1, MAN2A1, MAN2B1, MAN2B2, MANBA, MAOA, MAOB, MAP1B, MAP2K2, MAP4, MAP4K4, MAPK1, MAPK3, MAPRE1, MARCKS, MARCKSL1, MARS2, MAT1A, MATN3, MATR3, MAVS, MBNL1, MBNL2, MCAM, MCAT, MCCC1, MCCC2, MCM3, MCM4, MCM5, MCM6, MCM7, MDH1, MDH2, ME2, MELTF, MESD, MET, METTL17, MFN1, MGME1, MGST2, MIA3, MICU2, MIF, MINPP1, MIPEP, MIX23, MLEC, MMAB, MMUT, MOB4, MOGS, MORC2, MOV10, MPDU1, MPHOSPH10, MPI, MPST, MPZL1, MRE11, MRPL10, MRPL11, MRPL12, MRPL13, MRPL15, MRPL16, MRPL17, MRPL19, MRPL2, MRPL20, MRPL21, MRPL24, MRPL27, MRPL28, MRPL3, MRPL35, MRPL37, MRPL38, MRPL39, MRPL4, MRPL43, MRPL44, MRPL45, MRPL46, MRPL47, MRPL48, MRPL50, MRPL53, MRPL58, MRPS11, MRPS16, MRPS17, MRPS18B, MRPS18C, MRPS2, MRPS22, MRPS23, MRPS24, MRPS26, MRPS27, MRPS28, MRPS30, MRPS31, MRPS34, MRPS35, MRPS5, MRPS7, MRPS9, MRTO4, MSH2, MTA1, MTAP, MTCH2, MTHFD1, MTHFD1L, MTHFD2, MTPAP, MTREX, MTTP, MTX1, MTX2, MVD, MYADM, MYBBP1A, MYDGF, MYG1, MYH10, MYH9, MYL12B, MYL6, MYLK3, MYO1B, MYORG, NAA10, NAAA, NADK2, NAGA, NAGLU, NAGPA, NANS, NAP1L1, NAP1L4, NAPA, NAPG, NARS1, NARS2, NASP, NAT10, NAXE, NCEH1, NCLN, NCOA5, NCSTN, NDE1, NDRG1, NDRG3, NDUFA10, NDUFA12, NDUFA13, NDUFA2, NDUFA5, NDUFA7, NDUFA8, NDUFA9, NDUFAF2, NDUFAF3, NDUFAF4, NDUFAF7, NDUFB10, NDUFB5, NDUFB9, NDUFS1, NDUFS2, NDUFS3, NDUFS6, NDUFS7, NDUFS8, NDUFV1, NDUFV2, NECTIN2, NEDD8, NEU1, NFS1, NHERF1, NHLRC3, NID1, NIPSNAP1, NIPSNAP2, NKAP, NKIRAS2, NKTR, NLN, NME2, NMT1, NNT, NOA1, NOC2L, NOC3L, NOL10, NOL11, NOL6, NOL7, NOLC1, NOMO2, NONO, NOP14, NOP16, NOP2, NOP56, NOP58, NOP9, NPC1, NPC2, NPEPPS, NPLOC4, NPM1, NPM3, NQO1, NRAP, NRAS, NRXN1, NSA2, NSDHL, NSF, NSFL1C, NSUN2, NSUN4, NT5DC2, NTPCR, NUCB1, NUCB2, NUCLEOLIN, NUDC, NUDT21, NUDT5, NUDT8, NUMA1, NUMB, NUP107, NUP133, NUP153, NUP155, NUP214, NUP35, NUP43, NUP50, NUP54, NUP58, NUP62, NUP88, NUP93, NUP98, NUTF2, NXF1, OAT, OCLN, OGDH, OGFR, OLA1, OPA1, ORM1, OS9, OSBP, OSTC, OTUB1, OXSM, OXSR1, P3H1, P3H3, P4HA1, P4HA2, P4HB, PA2G4, PABPC1, PABPC4, PABPN1, PACSIN2, PACSIN3, PAFAH1B2, PAFAH1B3, PAH, PAICS, PAIP1, PAK1IP1, PAK2, PALM2AKAP2, PAPSS1, PARK7, PARN, PARP1, PARP4, PAX1, PBXIP1, PC, PCBD1, PCBP1, PCBP2, PCBP3, PCCA, PCCB, PCK2, PCM1, PCNA, PCSK9, PCYOX1, PCYT1A, PCYT2, PDCD11, PDCD4, PDCD6IP, PDE12, PDF, PDHA1, PDHB, PDHX, PDIA3, PDIA4, PDIA5, PDIA6, PDK1, PDLIM1, PDPR, PDS5A, PDSS2, PDXDC1, PDXK, PDZK1, PEBP1, PECR, PEG10, PEG3, PEPD, PES1, PFAS, PFDN2, PFDN5, PFKL, PFN1, PGAM1, PGAM5, PGD, PGK1, PGLS, PGM1, PGM3, PGRMC1, PGRMC2, PHB1, PHB2, PHF10, PHF5A, PHGDH, PHKA2, PHPT1, PHRF1, PHYHIPL, PICALM, PIN4, PIP4P1, PIPOX, PITRM1, PKLR, PKM, PKP1, PKP2, PLA2G15, PLBD2, PLD1, PLD3, PLEC, PLIN2, PLIN3, PLOD1, PLOD2, PLOD3, PLPBP, PLRG1, PLS1, PLS3, PLXNB1, PLXNB2, PMPCA, PMPCB, PNISR, PNMA2, PNN, PNP, PNPT1, POFUT1, POFUT2, POGLUT3, POLDIP2, POLDIP3, POLR1C, POLR2E, POLR3A, POMGNT2, PON2, POTEI, PPA1, PPA2, PPAN, PPAT, PPFIA1, PPIA, PPIB, PPID, PPIF, PPIG, PPIL1, PPM1G, PPME1, PPOX, PPP1CA, PPP1CC, PPP1R12A, PPP2CA, PPP2R1A, PPP2R5E, PPP5C, PPP6C, PPT1, PPT2, PQBP1, PRCP, PRDX1, PRDX2, PRDX3, PRDX4, PRDX5, PRDX6, PREB, PRKACA, PRKAR1A, PRKAR2A, PRKCSH, PRKDC, PRKRA, PRMT1, PRMT5, PRNP, PROS1, PROX1, PRP4K, PRPF19, PRPF3, PRPF31, PRPF38A, PRPF38B, PRPF4, PRPF40A, PRPF6, PRPF8, PRPS1, PRPSAP1, PRRC1, PRRC2A, PRRC2C, PRXL2A, PSAP, PSAT1, PSIP1, PSMA1, PSMA2, PSMA3, PSMA4, PSMA5, PSMA6, PSMA7, PSMB1, PSMB2, PSMB4, PSMB5, PSMB6, PSMC1, PSMC2, PSMC3, PSMC4, PSMC5, PSMD1, PSMD11, PSMD12, PSMD13, PSMD14, PSMD2, PSMD3, PSMD4, PSMD6, PSMD7, PSMD8, PSME1, PSME2, PSME3, PSMF1, PSPC1, PSPH, PTBP1, PTBP2, PTCD3, PTGES2, PTGES3, PTK7, PTPN1, PTPRF, PTPRK, PTPRM, PTRH2, PTTG1IP, PUF60, PUM1, PUM3, PUS1, PVR, PWP2, PYCR1, PYCR2, PYGL, QDPR, QKI, QNG1, QPRT, RAB10, RAB11A, RAB14, RAB1A, RAB1B, RAB21, RAB2A, RAB2B, RAB5A, RAB5B, RAB5C, RAB7A, RABAC1, RABL3, RAC1, RACK1, RAD21, RAD23B, RAD50, RAE1, RAI14, RALY, RALYL, RAMAC, RAN, RANBP1, RANBP2, RANBP3, RANBP9, RANGAP1, RAP1B, RARS1, RBBP4, RBBP7, RBM12, RBM14, RBM15, RBM19, RBM25, RBM3, RBM39, RBM4, RBM42, RBM8A, RBMX, RBMX2, RBP4, RCC1, RCC2, RCN1, RCN2, RCOR1, RDH13, RDX, REEP5, REEP6, RER1, RETREG3, REXO2, RFC1, RFC2, RFC3, RFC4, RGS22, RHOA, RHOB, RHOT2, RING1, RMDN1, RNASET2, RNF13, RNF149, RNH1, RNMT, RNPS1, RO60, ROBO1, ROCK2, RPE, RPL10, RPL10A, RPL11, RPL12, RPL13, RPL13A, RPL14, RPL15, RPL17, RPL18, RPL18A, RPL19, RPL21, RPL22, RPL23, RPL23A, RPL24, RPL26, RPL27, RPL27A, RPL28, RPL29, RPL3, RPL30, RPL31, RPL32, RPL34, RPL35, RPL35A, RPL36, RPL36AL, RPL37, RPL37A, RPL38, RPL39, RPL4, RPL5, RPL6, RPL7, RPL7A, RPL8, RPL9, RPLP0, RPLP1, RPLP2, RPN1, RPN2, RPRD1A, RPRD1B, RPS10, RPS11, RPS12, RPS13, RPS14, RPS15A, RPS16, RPS17, RPS18, RPS19, RPS2, RPS20, RPS21, RPS23, RPS24, RPS25, RPS26, RPS27A, RPS27L, RPS28, RPS29, RPS3, RPS3A, RPS4X, RPS4Y1, RPS4Y2, RPS5, RPS6, RPS6KA3, RPS7, RPS8, RPS9, RPSA, RRBP1, RRP1, RRP12, RRP1B, RRP8, RRP9, RRS1, RSBN1, RSF1, RSL1D1, RSRC2, RTCB, RTN3, RTN4, RTRAF, RUVBL1, RUVBL2, SAE1, SAFB, SAFB2, SAMM50, SAR1A, SAR1B, SARDH, SARNP, SARS2, SART1, SART3, SBDS, SCAF1, SCAF11, SCAF8, SCAMP2, SCAMP3, SCAMP4, SCARB1, SCARB2, SCCPDH, SCD, SCFD1, SCFD2, SCO1, SCP2, SCRIB, SCRN1, SCYL1, SDCBP, SDF2, SDF2L1, SDF4, SDHA, SDHB, SDR39U1, SEC13, SEC23A, SEC23IP, SEC24A, SEC24B, SEC24C, SEC24D, SEC31A, SEC61A1, SEC61B, SEC61G, SEC62, SEH1L, SEL1L, SERBP1, SERPINA1, SERPINA3, SERPINA7, SERPINB1, SERPINB6, SERPIND1, SERPINE1, SERPINF1, SERPINF2, SERPINH1, SET, SEZ6L2, SF1, SF3A1, SF3A2, SF3A3, SF3B1, SF3B2, SF3B3, SF3B4, SF3B5, SFPQ, SFSWAP, SFXN1, SGSH, SGTA, SH3GL1, SHMT2, SHPK, SIAE, SLC16A1, SLC16A3, SLC1A5, SLC25A1, SLC25A10, SLC25A11, SLC25A12, SLC25A13, SLC25A22, SLC25A3, SLC25A5, SLC25A6, SLC2A1, SLC2A3, SLC30A1, SLC31A1, SLC35B2, SLC38A2, SLC38A3, SLC39A14, SLC39A4, SLC39A7, SLC3A2, SLC44A1, SLC4A1AP, SLC5A6, SLC7A2, SLC7A5, SLC7A8, SLIRP, SLTM, SMARCA1, SMARCB1, SMARCC1, SMARCC2, SMARCE1, SMC1A, SMC3, SMCHD1, SMN1, SMPDL3A, SMU1, SND1, SNRNP200, SNRNP40, SNRNP70, SNRPA1, SNRPB, SNRPC, SNRPD1, SNRPD2, SNRPD3, SNRPE, SNRPF, SNRPG, SNTB1, SNTB2, SNU13, SNW1, SNX1, SNX2, SNX3, SNX6, SNX9, SOD1, SOD2, SON, SORBS1, SORBS3, SORD, SORL1, SORT1, SPATS2L, SPCS2, SPECC1L, SPPL2A, SPR, SPTAN1, SPTBN1, SQSTM1, SRC, SREK1, SRM, SRP14, SRP19, SRP54, SRP68, SRP72, SRP9, SRPK1, SRPRA, SRPRB, SRRM1, SRRM2, SRRT, SRSF1, SRSF10, SRSF11, SRSF2, SRSF3, SRSF4, SRSF5, SRSF6, SRSF7, SRSF9, SSB, SSR3, SSR4, SSRP1, ST13, ST6GAL1, STAB1, STAM, STARD10, STAU1, STBD1, STIM1, STIP1, STK25, STK39, STMN1, STOM, STOML2, STRAP, STRBP, STT3A, STUB1, STX7, STXBP3, SUCLA2, SUCLG1, SUCLG2, SUGCT, SUGT1, SULT1A1, SULT1A3, SULT2A1, SUMF2, SUMO1, SUMO2, SUOX, SUPT16H, SUPT5H, SUPT6H, SUPV3L1, SURF4, SURF6, SUSD2, SYMPK, SYNCRIP, TACO1, TAF15, TAF5, TAGLN, TALDO1, TARDBP, TARS1, TARS2, TBC1D4, TBCA, TBL2, TBL3, TBP, TCEA1, TCEA3, TCERG1, TCOF1, TCP1, TECR, TF, TFAM, TFB1M, TFPI, TFRC, TGFBI, TGFBR3, TGM2, TGOLN2, THBS1, THEM6, THOC5, THOC6, THRAP3, THYN1, TIA1, TIAL1, TIMCC, TIMM10, TIMM44, TIMM50, TIMM8A, TIMM9, TINAGL1, TJP1, TJP2, TKFC, TKT, TLN1, TLN2, TM9SF1, TM9SF3, TM9SF4, TMBIM1, TMED1, TMED10, TMED4, TMED5, TMED7, TMED9, TMEM106B, TMEM123, TMEM205, TMEM263, TMEM43, TMF1, TMOD3, TMPO, TMT1A, TNFRSF10B, TNPO1, TNS1, TOLLIP, TOM1, TOMM34, TOMM40, TOMM70, TOP1, TOP2B, TOR1AIP1, TOR1AIP2, TOR2A, TPD52L2, TPI1, TPM2, TPM3, TPM4, TPP1, TPP2, TPR, TPT1, TRA2A, TRA2B, TRAM1, TRAP1, TRAPPC3, TRIM24, TRIM25, TRIM27, TRIM28, TRIM71, TRIP11, TRIP12, TRMT1, TRMT10C, TSFM, TSLIG3B, TSN, TSNAX, TSPAN3, TST, TTC1, TTC17, TTC38, TTC39B, TTLL12, TTR, TTYH3, TUBA1A, TUBA1C, TUBA4A, TUBB, TUBB2A, TUBB3, TUBB4B, TUBG1, TWF2, TXLNA, TXN, TXNDC12, TXNDC17, TXNDC5, TXNL1, TXNRD1, TXNRD2, U2AF2, U2SURP, UACA, UBA1, UBA2, UBA52, UBAP2L, UBE2D1, UBE2I, UBE2N, UBE2V2, UBE4A, UBQLN4, UBTF, UBXN4, UFL1, UGDH, UGGT1, UGP2, UMPS, UPF1, UQCC2, UQCRC1, UQCRC2, UQCRFS1, UQCRH, UQCRQ, USF1, USO1, USP10, USP11, USP14, USP39, USP5, USP7, UTP14A, UTP18, UTP3, UTP4, UTRN, UXS1, VAPA, VAPB, VARS1, VARS2, VASN, VASP, VAT1, VCL, VCP, VDAC1, VDAC2, VDAC3, VIL1, VIM, VKORC1, VNN1, VPS13C, VPS26A, VPS35, VTA1, VTN, VWA1, VWA8, WARS1, WDR1, WDR12, WDR18, WDR3, WDR33, WDR36, WDR43, WDR45B, WDR5, WDR75, WDR77, WRNIP1, XPO1, XPO5, XRCC1, XRCC5, XRCC6, XRN2, YAP1, YARS1, YBX1, YIPF5, YLPM1, YTHDC1, YTHDF2, YWHAB, YWHAE, YWHAG, YWHAH, YWHAQ, YWHAZ, ZC3H14, ZC3H15, ZC3H18, ZC3H4, ZC3HAV1, ZFPL1, ZFR, ZFTRAF1, ZMPSTE24, ZNF207, ZNF326, ZNF638, ZNF655, ZNFX1, ZPR1, ZRANB2, ZW10, ZYX

Column: media-4.xlsx-1__HDL-1_imputed_human-Gene; media-4.xlsx-1__HDL-1_imputed_human-label
Genes (1782): A1CF, A2M, AADAC, AADAT, AASS, ABAT, ABCB11, ABCD3, ABCE1, ABCF1, ABCF2, ABHD11, ABHD14B, ABI1, ABLIM1, ACAA1, ACAA2, ACAD10, ACAD11, ACAD8, ACAD9, ACADL, ACADM, ACADS, ACADSB, ACADVL, ACAT1, ACAT2, ACBD5, ACIN1, ACLY, ACO1, ACO2, ACOT1, ACOT12, ACOT13, ACOT2, ACOT4, ACOT8, ACOX1, ACOX2, ACP2, ACP5, ACP6, ACSF2, ACSF3, ACSL1, ACSL4, ACSL5, ACSM1, ACSM3, ACSM5, ACSS3, ACTB, ACTBL2, ACTC1, ACTG1, ACTN1, ACTN4, ACTR2, ACTR3, ACY1, ADGRL2, ADH1A, ADH4, ADH5, ADHFE1, ADK, ADO, ADRM1, AFDN, AFG3L2, AFM, AGA, AGFG1, AGMAT, AGT, AGXT, AGXT2, AHCY, AHSG, AIFM1, AIMP1, AIMP2, AK2, AK3, AK4, AKAP13, AKR1A1, AKR1C1, AKR1C4, AKR1D1, AKR1E2, AKR7A2, ALAD, ALB, ALCAM, ALDH1A1, ALDH1B1, ALDH1L1, ALDH2, ALDH3A2, ALDH4A1, ALDH5A1, ALDH6A1, ALDH7A1, ALDH8A1, ALDH9A1, ALDOA, ALDOB, ALYREF, AMACR, AMBP, AMDHD1, AMT, AMY1A, ANGPTL3, ANKFY1, ANP32B, ANPEP, ANXA11, ANXA2, ANXA4, ANXA5, ANXA6, ANXA7, AOX1, AP1B1, AP2A2, AP2B1, AP2S1, APEH, API5, APLP2, APMAP, APOA1, APOA4, APOA5, APOB, APOE, APOH, APOO, APOOL, ARCN1, ARF3, ARF6, ARFGAP2, ARG1, ARGLU1, ARL6IP1, ARL8B, ARMC1, ARPC1A, ARPC1B, ARPC2, ARPC3, ARPC4, ARPC5, ARSA, ARSB, ARSG, AS3MT, ASAH1, ASAH2, ASGR1, ASGR2, ASL, ASPDH, ASPH, ASS1, ATAD1, ATAD3A, ATF1, ATIC, ATP11C, ATP1A1, ATP1B1, ATP1B3, ATP5F1A, ATP5F1B, ATP5F1C, ATP5F1D, ATP5F1E, ATP5ME, ATP5MF, ATP5MG, ATP5MJ, ATP5PB, ATP5PD, ATP5PO, ATP6V0D1, ATP6V1A, ATP6V1B2, ATP6V1D, ATP6V1E1, ATP6V1G1, ATXN2, ATXN2L, AUH, AZGP1, B2M, BAAT, BAG3, BAG6, BAIAP2, BAIAP2L1, BBOX1, BCAP31, BCHE, BCKDHA, BCKDHB, BCL2L13, BCLAF1, BDH1, BHMT, BKGD, BLMH, BLVRB, BMP2K, BPHL, BPNT1, BSG, BST2, BTD, BTF3, C1QBP, C1S, C1orf198, C2CD2, C2orf72, C3, C4A, C4BPA, C5, C6orf132, C8A, C8B, C8G, C8orf82, C9, CA14, CA3, CA5A, CALR, CALU, CANX, CAP1, CAPRIN1, CAPZA1, CAPZA2, CAPZB, CAT, CBR1, CBR4, CBS, CCAR1, CCAR2, CCDC22, CCDC47, CCDC51, CCN1, CCS, CCT2, CCT3, CCT4, CCT5, CCT6A, CCT7, CCT8, CD1D, CD302, CD81, CDC37, CDC42, CDC42BPB, CDC42EP1, CDC50A, CDC5L, CDH2, CDK5RAP3, CEACAM1, CELF1, CENPV, CEP350, CES1, CES2, CES3, CFB, CFH, CFI, CFL1, CFL2, CGN, CHCHD2, CHCHD3, CHCHD6, CHD5, CHDH, CHERP, CHID1, CHORDC1, CISD1, CISD3, CLINT1, CLMN, CLPB, CLPP, CLPX, CLTA, CLTB, CLTC, CLU, CLUH, CLYBL, CMAS, CMBL, CMPK1, CNBP, CNDP2, CNOT12, CNPY2, CNPY3, CNPY4, COA7, COASY, COBLL1, COL18A1, COL1A2, COL4A1, COL4A2, COLGALT1, COMT, COPB1, COPB2, COPE, COPG1, COPS4, COPZ1, COQ3, COQ5, COQ6, COQ7, COQ8A, COQ9, CORO1B, CORO1C, COX20, COX4I1, COX5A, COX5B, COX6A1, COX6B1, COX6C, COXFA4, CP, CPN2, CPOX, CPQ, CPS1, CPSF6, CPT1A, CPT2, CR1, CRAT, CREG1, CRELD1, CRELD2, CROCC2, CROT, CRP, CRYZ, CRYZL2P-SEC16B, CS, CSAD, CSDE1, CSN1S1, CSN2, CSN3, CSNK2A1, CSNK2A2IP, CSTB, CTAGE1, CTBS, CTH, CTNNA1, CTNNB1, CTNND1, CTSA, CTSB, CTSC, CTSD, CTSF, CTSH, CTSL, CTSO, CTSZ, CTTN, CXADR, CYB5A, CYB5B, CYB5R3, CYC1, CYCS, CYP27A1, CYP2A13, CYP2C18, CYP2D6, CYP2E1, CYP2F1, CYP3A5, DAG1, DAP3, DARS1, DAZAP1, DBI, DBNL, DBT, DCTN1, DCXR, DDAH1, DDB1, DDC, DDI2, DDOST, DDT, DDX1, DDX17, DDX21, DDX39A, DDX39B, DDX3X, DDX46, DDX5, DECR1, DECR2, DEPTOR, DGLUCY, DHCR7, DHDH, DHRS1, DHRS4, DHTKD1, DHX9, DIRAS2, DKC1, DLAT, DLD, DLG1, DLG3, DLST, DMGDH, DNAJA1, DNAJA2, DNAJA3, DNAJB11, DNAJB12, DNAJC11, DNAJC3, DNASE2, DNM2, DPP4, DPP7, DPYD, DPYS, DRG1, DSG2, DSP, DSTN, DTX3L, DYNC1H1, DYNC1I2, DYNC1LI1, DYNLL2, EBP, ECE1, ECH1, ECHDC1, ECHDC2, ECHDC3, ECHS1, ECI1, ECI2, ECSIT, EDC4, EEA1, EEF1A1, EEF1B2, EEF1D, EEF1G, EEF2, EEFSEC, EEPD1, EGFR, EHD1, EHHADH, EIF1, EIF1AX, EIF2A, EIF2S1, EIF2S2, EIF2S3, EIF3A, EIF3B, EIF3C, EIF3D, EIF3E, EIF3F, EIF3G, EIF3H, EIF3I, EIF3J, EIF4A1, EIF4A2, EIF4A3, EIF4B, EIF4E, EIF4G1, EIF4G2, EIF4H, EIF5, EIF5A, EIF5B, EIF6, ELAVL1, ELOC, ELOVL2, EMC10, EMC2, EMC8, ENDOG, ENO1, ENPEP, ENPP1, ENPP3, ENPP4, ENPP5, ENTPD5, EPB41, EPDR1, EPHX1, EPHX2, EPN1, EPPK1, EPRS1, EPS15, EPS15L1, EPS8L2, ERAP1, ERC1, ERH, ERLEC1, ERLIN2, ERO1A, ERO1B, ERP29, ERP44, ESD, ESRP2, ETF1, ETFA, ETFB, ETFDH, ETHE1, EWSR1, EZR, F10, F11R, F12, F13B, F2, F5, F9, FABP1, FABP5, FAH, FAHD1, FAHD2A, FAM162A, FAM234A, FAN1, FARSA, FARSB, FASN, FAU, FBL, FBP1, FCGR2A, FCGRT, FDPS, FDX1, FDXR, FECH, FERMT2, FETUB, FGA, FGB, FGG, FGL1, FH, FHIT, FIS1, FKBP15, FKBP1A, FKBP2, FKBP3, FKBP4, FKBP5, FKBP8, FLNB, FLOT1, FLOT2, FMO5, FN1, FRRS1, FTCD, FTH1, FTL, FUBP1, FUS, FXR1, FXYD1, G3BP1, G3BP2, GAA, GALC, GALM, GALNS, GANAB, GAPDH, GARS1, GATD3, GBA1, GBE1, GC, GCAT, GCC2, GCDH, GCHFR, GCLC, GCLM, GCN1, GCSH, GDI1, GDI2, GFER, GFM1, GFM2, GGH, GIGYF2, GLA, GLB1, GLB1L, GLDC, GLG1, GLMP, GLO1, GLOD4, GLRX5, GLS2, GLTPD2, GLUD1, GLUL, GLYAT, GLYCTK, GM2A, GNA11, GNAI3, GNB1, GNB2, GNG12, GNMT, GNPNAT1, GNS, GOLGA2, GOLGA3, GOLIM4, GOPC, GORASP2, GOSR2, GOT1, GOT2, GPD1, GPD1L, GPD2, GPHN, GPI, GPLD1, GPRIN3, GPT, GPT2, GPX1, GPX4, GRHPR, GRN, GRPEL1, GRSF1, GSN, GSPT1, GSR, GSS, GSTA1, GSTA3, GSTK1, GSTM1, GSTO1, GSTP1, GSTT1, GSTZ1, GUSB, GYS2, H1-0, H1-2, H1-3, H1-4, H1-5, H2AC20, H2AJ, H2AZ1, H3C14, H4C1, H6PD, HAAO, HACL1, HADH, HADHA, HADHB, HAGH, HAL, HAO1, HARS1, HBA1, HBB, HDGF, HDHD2, HDHD3, HDHD5, HDLBP, HEBP1, HEXA, HEXB, HGD, HGS, HIBADH, HIBCH, HIC2, HIGD2A, HINT1, HINT2, HINT3, HLA-A, HMGB1, HMGCL, HMGCS1, HMGCS2, HMGN5, HMOX1, HNRNPA0, HNRNPA1, HNRNPA2B1, HNRNPA3, HNRNPAB, HNRNPC, HNRNPD, HNRNPF, HNRNPH1, HNRNPH2, HNRNPK, HNRNPL, HNRNPM, HNRNPU, HNRNPUL1, HNRNPUL2, HOGA1, HOMER2, HOOK3, HP, HPD, HPGD, HPN, HPRT1, HPSE, HPX, HRG, HSD11B1, HSD17B10, HSD17B11, HSD17B2, HSD17B4, HSD17B8, HSD3B1, HSDL2, HSP90AA1, HSP90AB1, HSP90B1, HSPA13, HSPA1B, HSPA1L, HSPA4, HSPA5, HSPA8, HSPA9, HSPD1, HSPE1, HSPH1, HTATIP2, HTRA2, HYAL1, HYAL2, HYOU1, IAH1, IARS2, IBA57, ICAM1, IDH1, IDH2, IDH3A, IDH3G, IDI1, IDS, IDUA, IFI30, IFITM3, IGF2R, IGFALS, IGFBP1, IGFBP2, IGFBP4, IL1RAP, ILF2, ILF3, IMMT, INF2, INMT, IQGAP2, IRGM, ISCU, ISG15, ISOC1, ISOC2, ITGA1, ITGA5, ITGAV, ITGB1, ITIH1, ITIH2, ITIH3, ITIH4, ITSN1, IVD, IYD, JUP, KANK2, KARS1, KHDRBS1, KHK, KHSRP, KIAA1671, KIF13A, KIF1C, KMO, KNG1, KPNA3, KPNB1, KRT1, KRT10, KRT14, KRT16, KRT17, KRT18, KRT2, KRT5, KRT6A, KRT71, KRT72, KRT8, KRT9, KTN1, KYAT3, KYNU, L2HGDH, LACTB, LACTB2, LALBA, LAMP1, LAMP2, LAMTOR1, LAMTOR3, LAP3, LARP1, LARP4, LARP4B, LASP1, LCAT, LCN2, LCP1, LDHA, LDHB, LDHD, LDLR, LETM1, LGALS3BP, LGALS9, LGMN, LIAS, LIFR, LIMA1, LIN7A, LIN7C, LIPA, LMAN1, LMAN2, LMNA, LMNB1, LMNB2, LONP1, LONP2, LPP, LRP1, LRPAP1, LRPPRC, LRRC47, LRRC57, LRRC59, LSR, LUC7L, LUC7L2, LUC7L3, LYN, LYPLA1, LYPLAL1, LYZ, M6PR, MACROD1, MACROH2A1, MAN1A1, MAN2B1, MAN2B2, MANBA, MANF, MAOA, MAOB, MASP1, MAT1A, MAT2A, MATR3, MAVS, MBL2, MBNL1, MCAT, MCCC1, MCCC2, MCEE, MCM4, MDH1, MDH2, ME1, MECR, MESD, METTL26, MGLL, MGST1, MIA3, MICOS13, MIF, MINDY1, MINPP1, MIX23, MLYCD, MMAA, MMAB, MMUT, MOCS1, MOGS, MPC1, MPC2, MPRIP, MPST, MRPL14, MRPL15, MRPL18, MRPL2, MRPL21, MRPL23, MRPL27, MRPL28, MRPL34, MRPL39, MRPL43, MRPL44, MRPL45, MRPL46, MRPL47, MRPL50, MRPL53, MRPL58, MRPS15, MRPS16, MRPS17, MRPS22, MRPS23, MRPS26, MRPS27, MRPS28, MRPS31, MRPS34, MRPS35, MRPS5, MRPS9, MRRF, MSRA, MST1, MT-CO2, MTARC1, MTARC2, MTCH2, MTDH, MTERF1, MTFR1L, MTHFD1, MTIF2, MTSS1, MTTP, MTX2, MVP, MYBBP1A, MYDGF, MYH9, MYL12A, MYL6, MYO18A, NAAA, NADK2, NAGA, NAGPA, NAGS, NAMPT, NAP1L1, NAPA, NAPSA, NARS1, NAT8, NAXD, NAXE, NCOA6, NCSTN, NDRG1, NDRG2, NDUFA1, NDUFA10, NDUFA11, NDUFA12, NDUFA2, NDUFA5, NDUFA6, NDUFA7, NDUFA8, NDUFA9, NDUFAB1, NDUFAF1, NDUFAF3, NDUFAF7, NDUFB1, NDUFB10, NDUFB11, NDUFB4, NDUFB5, NDUFB6, NDUFB7, NDUFB8, NDUFB9, NDUFC2, NDUFS1, NDUFS2, NDUFS3, NDUFS5, NDUFS6, NDUFS7, NDUFS8, NDUFV1, NDUFV2, NECAP1, NEU1, NFS1, NFU1, NHERF1, NHERF2, NHLRC3, NHP2, NIPSNAP1, NIPSNAP3A, NIT1, NIT2, NME1, NME1-NME2, NMI, NMNAT1, NMT1, NNT, NOMO1, NONO, NOP56, NOP58, NOTCH2, NPC1, NPC2, NPLOC4, NPM1, NPTN, NQO1, NQO2, NSDHL, NSF, NSFL1C, NT5E, NUBPL, NUCB1, NUCB2, NUCLEOLIN, NUDT12, NUDT19, NUDT7, NUDT8, NUMA1, NUMB, NUP98, OAT, OCIAD1, OCIAD2, OGDH, OPA1, OPA3, ORM1, OS9, OSBP, OTC, OXSM, P2RX4, P4HB, PA2G4, PABPC1, PABPN1, PACSIN2, PACSIN3, PAG1, PAH, PAICS, PALLD, PALMD, PALS2, PAPSS2, PARD6B, PARK7, PATJ, PBLD, PC, PCBD1, PCBD2, PCBP1, PCBP2, PCCA, PCCB, PCK1, PCYOX1, PCYT1A, PCYT2, PDCD6IP, PDHA1, PDHB, PDHX, PDIA3, PDIA4, PDIA5, PDIA6, PDK2, PDLIM1, PDLIM5, PDXDC1, PDXK, PDZK1, PEBP1, PECR, PEX1, PEX14, PEX5, PEX6, PEX7, PFN1, PGAM1, PGAM5, PGGHG, PGK1, PGLS, PGM1, PGRMC1, PHB1, PHB2, PHF5A, PHGDH, PHLDA1, PHLDB2, PHYH, PICALM, PIGR, PIP4P1, PIPOX, PITRM1, PKLR, PKM, PKP2, PLA2G12B, PLA2G15, PLBD1, PLBD2, PLD3, PLD4, PLEC, PLG, PLIN2, PLIN3, PLPBP, PLS3, PLXNB2, PM20D1, PMPCA, PMPCB, PNN, PNP, PNPO, PNPT1, POLDIP2, PON1, PON2, PON3, POR, PPA1, PPA2, PPIA, PPIB, PPID, PPIF, PPIG, PPL, PPP1CA, PPP2CA, PPP2R1A, PPT1, PPT2, PRCP, PRDX1, PRDX2, PRDX3, PRDX4, PRDX5, PRDX6, PRKAR2A, PRKCSH, PRKRA, PROC, PRODH, PRODH2, PROZ, PRP4K, PRPF19, PRPF38A, PRPF40A, PRPS1, PRRC1, PRRC2C, PRSS1, PSAP, PSD3, PSMA1, PSMA2, PSMA3, PSMA4, PSMA5, PSMA6, PSMA7, PSMB1, PSMB2, PSMB3, PSMB4, PSMB6, PSMB7, PSMC1, PSMC2, PSMC3, PSMC4, PSMC5, PSMC6, PSMD1, PSMD11, PSMD12, PSMD13, PSMD14, PSMD2, PSMD3, PSMD4, PSMD6, PSMD7, PSMD8, PSMD9, PSME1, PSME2, PTBP1, PTBP3, PTER, PTGES2, PTGES3, PTGR3, PTPRD, PTPRK, PTRH2, PUF60, PURA, PYCR3, PYGL, PZP, QDPR, QPRT, RAB10, RAB11B, RAB14, RAB18, RAB1A, RAB1B, RAB2A, RAB5C, RAB7A, RAC3, RACK1, RAI14, RALY, RAN, RANBP2, RANGAP1, RAP1A, RBBP4, RBBP7, RBM14, RBM25, RBM39, RBM47, RBP4, RCC1, RCC2, RCN2, RDH13, RDH16, RDX, REEP6, REPS1, REXO2, RGN, RHOA, RIDA, RMDN1, RMDN2, RMDN3, RNASET2, RNF13, RNH1, RNPS1, RPL10, RPL10A, RPL11, RPL12, RPL13, RPL13A, RPL14, RPL15, RPL17, RPL18, RPL18A, RPL19, RPL21, RPL22, RPL23, RPL23A, RPL24, RPL26, RPL27, RPL27A, RPL28, RPL29, RPL3, RPL30, RPL31, RPL32, RPL34, RPL35, RPL35A, RPL36, RPL36A, RPL37, RPL37A, RPL38, RPL39, RPL4, RPL5, RPL6, RPL7, RPL7A, RPL8, RPL9, RPLP0, RPLP1, RPLP2, RPN1, RPN2, RPRD1B, RPS10, RPS11, RPS12, RPS13, RPS14, RPS15, RPS15A, RPS16, RPS17, RPS18, RPS19, RPS2, RPS20, RPS21, RPS23, RPS24, RPS25, RPS26, RPS27, RPS27A, RPS27L, RPS28, RPS29, RPS3, RPS3A, RPS4X, RPS5, RPS6, RPS7, RPS8, RPS9, RPSA, RRBP1, RTCB, RTN3, RTN4, RTN4IP1, RTRAF, RUVBL1, RUVBL2, SAFB, SAFB2, SAMM50, SAP18, SAR1A, SAR1B, SARDH, SARNP, SARS1, SARS2, SCAMP3, SCARB1, SCARB2, SCFD1, SCO1, SCP2, SCPEP1, SCRIB, SDCBP, SDF2, SDF2L1, SDF4, SDHA, SDHAF2, SDHB, SDS, SEC13, SEC14L2, SEC14L4, SEC16A, SEC22B, SEC23A, SEC24A, SEC31A, SEC61B, SEC61G, SELENBP1, SELENOF, SELENOP, SEPHS2, SEPTIN11, SEPTIN2, SEPTIN7, SEPTIN9, SERBP1, SERPINA1, SERPINA10, SERPINA3, SERPINC1, SERPIND1, SERPINE1, SERPINF1, SERPINF2, SERPING1, SET, SETD3, SF1, SF3A1, SF3A2, SF3A3, SF3B1, SF3B2, SF3B4, SFPQ, SFXN1, SFXN5, SHMT1, SHMT2, SIAE, SIL1, SIRT2, SIRT5, SLC10A1, SLC16A1, SLC22A10, SLC25A1, SLC25A10, SLC25A11, SLC25A12, SLC25A13, SLC25A15, SLC25A20, SLC25A22, SLC25A23, SLC25A3, SLC25A42, SLC25A5, SLC27A2, SLC27A5, SLC2A2, SLC31A1, SLC38A3, SLC38A4, SLC39A14, SLC6A13, SLCO1A2, SLCO1B1, SLCO2B1, SLIRP, SLTM, SMARCC2, SMC1A, SMC3, SMPD1, SMPDL3A, SNAP23, SNAP47, SND1, SNRNP200, SNRNP70, SNRPA1, SNRPB, SNRPD1, SNRPD2, SNRPD3, SNRPE, SNRPF, SNRPG, SNTB1, SNU13, SNX3, SOD1, SOD2, SON, SORBS1, SORBS2, SORBS3, SORD, SPCS3, SPHK2, SPPL2A, SPR, SPTAN1, SPTBN1, SQOR, SQSTM1, SRA1, SREK1, SRP14, SRP54, SRP68, SRPRA, SRRM1, SRRM2, SRRT, SRSF1, SRSF10, SRSF2, SRSF3, SRSF4, SRSF5, SRSF6, SRSF7, SSB, SSR3, SSR4, ST13, STAM2, STARD10, STAU1, STBD1, STIM1, STIP1, STOM, STOML2, STRAP, STS, STX17, STXBP3, SUCLA2, SUCLG1, SUCLG2, SUGCT, SULT1A1, SUMF1, SUMF2, SUOX, SWT1, SYNCRIP, TACO1, TAF5, TAGLN2, TALDO1, TAOK3, TARDBP, TCERG1, TCP1, TECR, TF, TFAM, TFDP2, TGM1, TGM2, THEM4, THRAP3, TIAL1, TIMCC, TIMM10, TIMM13, TIMM17B, TIMM44, TIMM50, TIMM8A, TJP1, TJP2, TJP3, TKFC, TKT, TLN1, TLN2, TLR3, TMED10, TMED4, TMEM106B, TMEM205, TMEM254, TMOD3, TMPO, TMPRSS6, TMT1B, TNS1, TOLLIP, TOM1, TOMM40, TOMM70, TOP1, TOR1AIP2, TPI1, TPM3, TPP1, TPP2, TPR, TPT1, TRA2B, TRAP1, TRIM28, TRIOBP, TSFM, TSLIG3A, TST, TTC22, TTC36, TTC38, TTPA, TTR, TUBA1C, TUBA4A, TUBB, TUBB2A, TUBB4B, TUFM, TWF1, TXN, TXNDC12, TXNDC5, TXNL1, TXNRD1, TXNRD2, U2AF1, U2AF2, UBA1, UBA2, UBAP2L, UBTF, UCHL1, UCHL5, UFC1, UFD1, UFL1, UGDH, UGGT1, UGP2, UGT1A1, UGT2A3, UGT2B28, UGT3A1, UPF1, UQCR10, UQCRB, UQCRC1, UQCRC2, UQCRFS1, UQCRH, UQCRQ, UROC1, UROD, USH1G, USO1, USP10, USP5, USP9X, VAMP8, VAPA, VAPB, VARS1, VAT1, VCL, VCP, VDAC1, VDAC2, VDAC3, VKORC1, VNN1, VPS26B, VPS29, VPS35, VTI1B, VTN, VWA8, WASF2, WDR1, XDH, XPNPEP3, XRN2, XYLB, YARS1, YARS2, YBX1, YME1L1, YTHDF3, YWHAB, YWHAE, YWHAG, YWHAH, YWHAQ, YWHAZ, ZBTB20, ZC3H18, ZC3HAV1, ZMPSTE24, ZNF207
